Gene lists read by software from the paper's tables and supplementary files (Rummagene). Names were converted to human gene symbols, whatever the organism studied; row order is not kept.

Genes (993): AARSD1, ABHD14B, ABL1, ACAA1, ACAN, ACP5, ACP6, ACVRL1, ACY1, ADA, ADA2, ADAM15, ADAM22, ADAM23, ADAM8, ADAMTS13, ADAMTS15, ADCYAP1R1, ADGRE2, ADGRE5, ADGRG1, ADGRG2, ADM, AGER, AGRN, AGXT, AHCY, AHSP, AIF1, AIFM1, AK1, AKR1B1, AKT1S1, ALCAM, ALDH1A1, AMFR, AMIGO2, AMY2B, ANG, ANGPT1, ANGPT2, ANGPTL1, ANGPTL2, ANKRD54, ANPEP, ANXA11, ANXA3, ANXA4, AOC3, APBB1IP, APEX1, APOM, APP, APRT, AREG, ARG1, ARHGAP1, ARHGAP25, ARHGEF12, ARSA, ARSB, ASGR1, ATG4A, ATOX1, ATP5IF1, ATP5PO, ATP6V1D, ATP6V1F, ATXN10, AXIN1, AXL, AZU1, B4GALT1, B4GAT1, BACH1, BAG3, BAG6, BAIAP2, BANK1, BAX, BCL2L11, BCR, BIN2, BLMH, BLVRB, BMP6, BOC, BRK1, BSG, BST1, BST2, BTN2A1, BTN3A2, C19orf12, C1QA, C1QTNF1, C2, C2CD2L, CA1, CA11, CA12, CA13, CA14, CA2, CA4, CALB1, CALCOCO1, CANT1, CAPG, CARHSP1, CASP1, CASP10, CASP3, CASP8, CC2D1A, CCDC80, CCL14, CCL2, CCL20, CCL22, CCL28, CCL3, CCL4, CCL5, CCL7, CCS, CD109, CD14, CD160, CD163, CD164, CD177, CD1C, CD200, CD200R1, CD209, CD22, CD244, CD27, CD274, CD276, CD28, CD2AP, CD300C, CD300E, CD300LF, CD300LG, CD302, CD33, CD34, CD38, CD4, CD40, CD40LG, CD46, CD48, CD5, CD55, CD58, CD59, CD6, CD63, CD69, CD70, CD74, CD79B, CD83, CD84, CD8A, CD93, CD99, CD99L2, CDC27, CDC37, CDCP1, CDH1, CDH2, CDH5, CDH6, CDHR2, CDKN1A, CDKN2D, CDON, CEACAM1, CEACAM21, CEACAM8, CEBPB, CEP85, CES1, CES2, CES3, CGREF1, CHAC2, CHGB, CHI3L1, CHIT1, CHMP1A, CIAPIN1, CKAP4, CLC, CLEC10A, CLEC11A, CLEC1A, CLEC1B, CLEC4A, CLEC4C, CLEC4D, CLEC4G, CLEC5A, CLEC6A, CLEC7A, CLIP2, CLMP, CLPP, CLSTN2, CLTA, CNDP1, CNPY4, CNST, CNTN2, CNTN5, CNTNAP2, COL18A1, COL1A1, COL4A1, COL6A3, COLEC12, COMT, CORO1A, COX5B, CPM, CPPED1, CPVL, CPXM1, CR2, CRACR2A, CRADD, CREG1, CRELD2, CRHBP, CRIM1, CRIP2, CRISP2, CRKL, CRLF1, CRTAM, CSF1, CSF2RA, CST3, CST7, CSTB, CTRC, CTSB, CTSC, CTSD, CTSF, CTSH, CTSL, CTSO, CTSS, CTSZ, CX3CL1, CXADR, CXCL1, CXCL10, CXCL12, CXCL16, CXCL3, CXCL5, CXCL6, CXCL8, DAB2, DAG1, DAPP1, DBI, DBNL, DCBLD2, DCN, DCTN1, DCTN2, DCTPP1, DCXR, DDR1, DECR1, DEFA1, DEFA1B, DFFA, DIABLO, DKK3, DLL1, DNAJA2, DNAJB1, DNMBP, DNPH1, DOK2, DPEP2, DPP4, DPP6, DPP7, DPY30, DRAXIN, DRG2, DSC2, DTX3, DUSP3, EBAG9, ECE1, EDAR, EFNA1, EFNA4, EGF, EGFL7, EGFR, EGLN1, EIF4B, EIF4EBP1, EIF4G1, EIF5A, ELOA, ENAH, ENG, ENO1, ENO2, ENPP2, ENPP5, ENTPD2, ENTPD5, ENTPD6, EPHA1, EPHA2, EPHB4, EPHB6, EPS8L2, ERBB2, ERBB3, ERBIN, EREG, ERP44, ESAM, EZR, F11R, F2R, F3, F7, FABP5, FADD, FAM3B, FAM3C, FAP, FAS, FASLG, FBP1, FCAR, FCER2, FCGR2A, FCGR2B, FCGR3B, FCRL1, FCRL2, FCRL3, FCRL5, FCRL6, FCRLB, FEN1, FGF23, FGR, FIS1, FKBP4, FKBP5, FKBP7, FLI1, FLRT2, FLT1, FLT3LG, FLT4, FMNL1, FOLR2, FOLR3, FOXO1, FOXO3, FSTL3, FUCA1, FURIN, FUS, FUT8, FXN, FYB1, GALNT10, GALNT2, GALNT3, GALNT7, GAS6, GBP2, GCNT1, GDF15, GDF2, GFAP, GFER, GFRA2, GGH, GGT1, GGT5, GHRL, GLB1, GLO1, GLOD4, GLRX, GMPR, GNE, GNLY, GOPC, GP1BA, GP2, GP6, GPA33, GPC1, GPKOW, GPNMB, GRAP2, GRN, GRPEL1, GUSB, GYS1, GZMA, GZMB, GZMH, HAGH, HAVCR2, HBEGF, HBQ1, HCLS1, HDGF, HEXIM1, HGF, HGS, HLA-DRA, HLA-E, HMBS, HMOX1, HMOX2, HNMT, HNRNPK, HPCAL1, HS3ST3B1, HS6ST1, HSPA1A, HSPB1, HSPG2, HTRA2, HYAL1, HYOU1, ICA1, ICAM1, ICAM2, ICAM3, ICAM4, ICOSLG, IDS, IDUA, IFNG, IFNGR1, IFNGR2, IFNLR1, IGF1R, IGF2R, IGFBP2, IGFBP3, IGFBP4, IGFBP7, IGSF3, IGSF8, IKBKG, IL10RA, IL10RB, IL12A, IL12RB1, IL13RA1, IL15, IL15RA, IL16, IL17C, IL17RA, IL17RB, IL18, IL18BP, IL18R1, IL18RAP, IL1B, IL1R1, IL1R2, IL1RAP, IL1RN, IL27, IL2RA, IL32, IL33R, IL4R, IL5RA, IL6R, IL6ST, IL7, IL7R, ILKAP, IMPA1, ING1, INHBC, INPP1, INPPL1, IPCEF1, IQGAP2, IRAK1, IRAK4, ITGA11, ITGA5, ITGA6, ITGAM, ITGAV, ITGB1, ITGB1BP1, ITGB1BP2, ITGB2, ITGB5, ITGB7, ITIH3, ITM2A, IVD, JUN, KAZALD1, KEL, KIR2DL3, KIT, KLRB1, KLRD1, KRT18, KYAT1, KYNU, LACTB2, LAG3, LAIR1, LAIR2, LAMP2, LAMP3, LAP3, LAT, LAT2, LBR, LCN2, LDLR, LEP, LEPR, LGALS1, LGALS3, LGALS4, LGALS8, LGALS9, LGMN, LHPP, LIFR, LILRA2, LILRA5, LILRB1, LILRB2, LILRB4, LILRB5, LPCAT2, LPL, LPO, LRIG1, LRP1, LRP11, LRPAP1, LRRC25, LRRN1, LSP1, LTA, LTBP2, LTBP3, LTBR, LXN, LY75, LY9, LY96, LYN, LYPD3, MAD1L1, MAEA, MANF, MANSC1, MAP2K6, MAP3K5, MAP4K5, MAPK9, MARCO, MASP1, MATN2, MAVS, MAX, MCAM, MCFD2, MDGA1, MDK, MEGF9, MERTK, MESD, METAP1D, METAP2, MFAP3, MFGE8, MGLL, MGMT, MICA, MICB, MIF, MILR1, MITD1, MME, MMP8, MMP9, MNDA, MPHOSPH8, MPI, MPIG6B, MPO, MSR1, MSRA, MVK, MZB1, NAAA, NADK, NAMPT, NBL1, NBN, NCAM1, NCAN, NCF2, NCK2, NCR1, NCS1, NDRG1, NDUFS6, NECTIN2, NECTIN4, NEFL, NELL2, NFATC1, NFKBIE, NID1, NID2, NME3, NMNAT1, NOMO1, NOS1, NOS3, NOTCH1, NOTCH3, NPDC1, NPM1, NPTX1, NPTXR, NRP1, NRP2, NSFL1C, NT5C3A, NT5E, NTRK2, NTRK3, NUB1, NUCB2, NUDC, NUDT2, NUDT5, OGFR, OGN, OLR1, OMD, OMG, OSCAR, OSM, OSMR, P4HB, PADI2, PADI4, PAG1, PAM, PARK7, PARP1, PBLD, PCDH1, PCDH17, PCOLCE, PCSK9, PDCD1, PDCD1LG2, PDCD5, PDCD6, PDGFA, PDGFB, PDGFC, PDGFRA, PDGFRB, PDLIM7, PDP1, PEAR1, PEBP1, PECAM1, PFKFB2, PGF, PGLYRP1, PHOSPHO1, PI3, PIGR, PIK3AP1, PIK3IP1, PILRA, PILRB, PLA2G15, PLA2G4A, PLA2G7, PLAT, PLAU, PLAUR, PLIN3, PLPBP, PLTP, PLXNA4, PLXNB2, PLXNB3, PM20D1, PMVK, PODXL, POLR2F, PPCDC, PPIB, PPME1, PPP1R12A, PPP1R2, PPP1R9B, PPP3R1, PQBP1, PRCP, PRDX1, PRDX3, PRDX5, PRDX6, PREB, PRELP, PRKAB1, PRKAR1A, PRKRA, PROC, PRSS27, PRSS8, PRTG, PRTN3, PSG1, PSIP1, PSMD9, PSME1, PSME2, PSMG3, PSPN, PTGDS, PTPN1, PTPN6, PTPRF, PTPRM, PTPRN2, PTPRS, PTS, PTX3, PVR, PXN, QDPR, QPCT, RAB37, RAB6A, RABGAP1L, RAD23B, RASSF2, RBKS, RBP5, RELT, RET, RETN, RGMA, RGMB, RHOC, RIGI, RILP, RNASE3, RNASET2, RNF41, ROBO1, ROR1, RP2, RRM2, RRM2B, RSPO1, RTN4R, RUVBL1, RWDD1, S100A11, S100A12, S100A4, S100P, SAMD9L, SCAMP3, SCARA5, SCARB2, SCARF1, SCARF2, SCLY, SCP2, SCRN1, SDC1, SDC4, SELP, SELPLG, SEMA4C, SEMA4D, SEMA7A, SERPINB6, SERPINB8, SERPINB9, SERPINE1, SETMAR, SEZ6L, SF3B4, SFRP1, SFTPA2, SH2B3, SH2D1A, SHMT1, SIAE, SIGLEC1, SIGLEC10, SIGLEC5, SIGLEC6, SIGLEC7, SIGLEC9, SIRPA, SIRPB1, SIRT2, SIT1, SKAP1, SKAP2, SLAMF6, SLAMF7, SLAMF8, SLC27A4, SLC39A14, SMAD5, SMPD1, SMPDL3A, SNAP23, SNAP29, SNX9, SOD1, SOD2, SORCS2, SORD, SORT1, SPARC, SPINT1, SPINT2, SPOCK1, SPON1, SPON2, SPP1, SPRY2, SRC, SRP14, SRPK2, SSC4D, SSC5D, ST3GAL1, ST6GAL1, STAMBP, STAT5B, STC2, STIP1, STK11, STX16, STX4, STX6, STX8, SUGT1, SULT1A1, SUMF2, SUSD1, SUSD2, TACC3, TACSTD2, TANK, TARBP2, TBC1D17, TBC1D23, TBC1D5, TBCB, TBCC, TBL1X, TCL1A, TCN2, TDRKH, TEK, TFF3, TFPI, TFRC, TGFA, TGFB1, TGFBI, TGFBR2, TGFBR3, TGM2, THBD, THBS4, THOP1, THY1, TIA1, TIE1, TIMD4, TIMP1, TIMP3, TINAGL1, TJAP1, TLR3, TMSB10, TNC, TNF, TNFRSF10A, TNFRSF10B, TNFRSF10C, TNFRSF11A, TNFRSF12A, TNFRSF13B, TNFRSF14, TNFRSF1A, TNFRSF1B, TNFRSF21, TNFRSF4, TNFRSF6B, TNFRSF8, TNFRSF9, TNFSF10, TNFSF12, TNFSF13, TNFSF13B, TNFSF14, TNR, TNXB, TPMT, TPP1, TPSAB1, TRAF2, TREML2, TRIAP1, TRIM21, TRIM5, TST, TXLNA, TXNDC15, TXNDC5, TXNRD1, TYMP, TYRO3, UBAC1, USO1, USP8, UXS1, VAMP5, VASN, VAT1, VCAN, VEGFA, VMO1, VNN2, VPS37A, VPS53, VSIG4, VSIR, VTA1, VWA1, VWF, WARS1, WFIKKN1, WNT9A, WWP2, XCL1, XPNPEP2, YES1, YTHDF3, ZBTB16, ZBTB17
Column: mmc6.xlsx-5Q-COVID_-_LFC-Symbol

Genes (939): AARSD1, ABHD14B, ABL1, ACAA1, ACAN, ACP5, ACP6, ACVRL1, ACY1, ADA, ADA2, ADAM15, ADAM22, ADAM8, ADAMTS15, ADCYAP1R1, ADGRE2, ADGRE5, ADGRG1, ADGRG2, ADM, AGER, AGRN, AHCY, AHSP, AIF1, AIFM1, AK1, AKR1B1, AKT1S1, ALCAM, ALDH1A1, AMFR, AMIGO2, AMY2B, ANG, ANGPT1, ANGPT2, ANGPTL1, ANKRD54, ANPEP, ANXA11, ANXA3, ANXA4, AOC3, APBB1IP, APEX1, APOM, APP, APRT, AREG, ARG1, ARHGAP1, ARHGAP25, ARHGEF12, ARSA, ARSB, ASGR1, ATG4A, ATOX1, ATP5IF1, ATP5PO, ATP6V1D, ATP6V1F, ATXN10, AXIN1, AXL, AZU1, B4GALT1, B4GAT1, BACH1, BAG3, BAG6, BAIAP2, BANK1, BAX, BCL2L11, BCR, BIN2, BLMH, BLVRB, BMP6, BOC, BRK1, BSG, BST1, BST2, BTN2A1, BTN3A2, C19orf12, C1QA, C2, C2CD2L, CA1, CA11, CA12, CA13, CA14, CA2, CA4, CALB1, CALCOCO1, CANT1, CAPG, CARHSP1, CASP1, CASP10, CASP3, CASP8, CC2D1A, CCDC80, CCL2, CCL28, CCL3, CCL4, CCL5, CCS, CD109, CD14, CD160, CD163, CD164, CD177, CD1C, CD200, CD200R1, CD22, CD244, CD27, CD274, CD276, CD28, CD2AP, CD300C, CD300E, CD300LF, CD302, CD33, CD34, CD38, CD4, CD40, CD40LG, CD46, CD48, CD5, CD55, CD58, CD59, CD6, CD63, CD69, CD70, CD74, CD79B, CD83, CD84, CD8A, CD93, CD99, CD99L2, CDC27, CDC37, CDCP1, CDH1, CDH2, CDH6, CDKN1A, CDKN2D, CEACAM1, CEACAM21, CEACAM8, CEBPB, CEP85, CES1, CES2, CHAC2, CHI3L1, CHIT1, CHMP1A, CIAPIN1, CKAP4, CLC, CLEC10A, CLEC11A, CLEC1A, CLEC1B, CLEC4A, CLEC4C, CLEC4D, CLEC4G, CLEC5A, CLEC6A, CLEC7A, CLIP2, CLMP, CLPP, CLSTN2, CLTA, CNPY4, CNST, CNTN2, CNTNAP2, COL18A1, COL1A1, COL4A1, COL6A3, COLEC12, COMT, CORO1A, COX5B, CPM, CPPED1, CPVL, CPXM1, CR2, CRACR2A, CRADD, CREG1, CRELD2, CRHBP, CRIM1, CRIP2, CRKL, CRTAM, CSF1, CSF2RA, CST3, CST7, CSTB, CTRC, CTSB, CTSC, CTSD, CTSF, CTSH, CTSL, CTSO, CTSS, CTSZ, CX3CL1, CXADR, CXCL1, CXCL10, CXCL12, CXCL16, CXCL3, CXCL6, CXCL8, DAB2, DAG1, DAPP1, DBI, DBNL, DCBLD2, DCN, DCTN1, DCTN2, DCTPP1, DCXR, DDR1, DECR1, DEFA1B, DFFA, DIABLO, DKK3, DLL1, DNAJA2, DNAJB1, DNMBP, DNPH1, DOK2, DPEP2, DPP4, DPP6, DPP7, DPY30, DRAXIN, DRG2, DSC2, DTX3, DUSP3, EBAG9, ECE1, EDAR, EFNA1, EFNA4, EGF, EGFL7, EGFR, EGLN1, EIF4B, EIF4EBP1, EIF4G1, EIF5A, ELOA, ENAH, ENG, ENO1, ENO2, ENPP2, ENPP5, ENTPD5, ENTPD6, EPHA1, EPHA2, EPHB4, EPHB6, EPS8L2, ERBB2, ERBB3, ERBIN, EREG, ERP44, ESAM, EZR, F11R, F2R, F3, FABP5, FADD, FAM3B, FAM3C, FAP, FAS, FASLG, FBP1, FCAR, FCER2, FCGR2A, FCGR2B, FCGR3B, FCRL1, FCRL2, FCRL3, FCRL5, FCRL6, FCRLB, FEN1, FGF23, FGR, FIS1, FKBP4, FKBP5, FKBP7, FLI1, FLRT2, FLT1, FLT3LG, FLT4, FMNL1, FOLR2, FOLR3, FOXO1, FOXO3, FSTL3, FUCA1, FURIN, FUS, FUT8, FXN, FYB1, GALNT10, GALNT2, GALNT3, GALNT7, GAS6, GBP2, GCNT1, GDF15, GFAP, GFER, GFRA2, GGH, GGT1, GGT5, GHRL, GLB1, GLO1, GLOD4, GLRX, GMPR, GNE, GNLY, GOPC, GP1BA, GP6, GPA33, GPC1, GPKOW, GRAP2, GRN, GRPEL1, GUSB, GYS1, GZMA, GZMB, GZMH, HAGH, HAVCR2, HBEGF, HBQ1, HCLS1, HDGF, HEXIM1, HGF, HGS, HLA-DRA, HLA-E, HMBS, HMOX1, HMOX2, HNMT, HNRNPK, HPCAL1, HS3ST3B1, HS6ST1, HSPA1A, HSPB1, HSPG2, HTRA2, HYAL1, HYOU1, ICA1, ICAM1, ICAM2, ICAM3, ICAM4, ICOSLG, IDS, IDUA, IFNG, IFNGR1, IFNGR2, IFNLR1, IGF1R, IGF2R, IGFBP2, IGFBP3, IGFBP4, IGFBP7, IGSF3, IGSF8, IKBKG, IL10RA, IL10RB, IL12A, IL12RB1, IL13RA1, IL15, IL15RA, IL16, IL17C, IL17RA, IL18, IL18BP, IL18R1, IL18RAP, IL1B, IL1R1, IL1R2, IL1RAP, IL1RN, IL27, IL2RA, IL32, IL33R, IL4R, IL5RA, IL6R, IL6ST, IL7, IL7R, ILKAP, IMPA1, ING1, INHBC, INPP1, INPPL1, IPCEF1, IQGAP2, IRAK1, IRAK4, ITGA11, ITGA5, ITGA6, ITGAM, ITGAV, ITGB1, ITGB1BP1, ITGB2, ITGB5, ITGB7, ITM2A, IVD, JUN, KAZALD1, KIR2DL3, KIT, KLRB1, KLRD1, KRT18, KYAT1, KYNU, LACTB2, LAG3, LAIR1, LAIR2, LAMP2, LAMP3, LAP3, LAT, LAT2, LBR, LCN2, LDLR, LEP, LEPR, LGALS1, LGALS3, LGALS8, LGALS9, LGMN, LHPP, LIFR, LILRA2, LILRA5, LILRB1, LILRB2, LILRB4, LILRB5, LPCAT2, LRIG1, LRP1, LRPAP1, LRRC25, LRRN1, LSP1, LTA, LTBP2, LTBP3, LTBR, LXN, LY75, LY9, LY96, LYN, LYPD3, MAD1L1, MAEA, MANF, MANSC1, MAP2K6, MAP3K5, MAP4K5, MAPK9, MARCO, MASP1, MATN2, MAVS, MAX, MCAM, MCFD2, MDGA1, MDK, MEGF9, MERTK, MESD, METAP1D, METAP2, MFAP3, MFGE8, MGLL, MGMT, MICA, MICB, MIF, MILR1, MITD1, MME, MMP8, MMP9, MNDA, MPHOSPH8, MPI, MPIG6B, MPO, MSR1, MSRA, MVK, MZB1, NAAA, NADK, NAMPT, NBN, NCAM1, NCAN, NCF2, NCK2, NCR1, NDRG1, NDUFS6, NECTIN2, NECTIN4, NEFL, NELL2, NFATC1, NFKBIE, NID1, NID2, NME3, NMNAT1, NOMO1, NOS1, NOS3, NOTCH1, NPDC1, NPM1, NPTX1, NPTXR, NRP1, NRP2, NSFL1C, NT5C3A, NT5E, NTRK2, NTRK3, NUB1, NUCB2, NUDC, NUDT2, NUDT5, OGFR, OLR1, OMD, OMG, OSCAR, OSM, OSMR, P4HB, PADI2, PADI4, PAG1, PAM, PARK7, PARP1, PBLD, PCDH1, PCOLCE, PCSK9, PDCD1, PDCD1LG2, PDCD5, PDCD6, PDGFA, PDGFB, PDGFC, PDGFRA, PDGFRB, PDLIM7, PDP1, PEAR1, PEBP1, PECAM1, PFKFB2, PGF, PGLYRP1, PHOSPHO1, PI3, PIK3AP1, PIK3IP1, PILRA, PILRB, PLA2G15, PLA2G4A, PLA2G7, PLAT, PLAU, PLAUR, PLIN3, PLPBP, PLTP, PLXNA4, PLXNB2, PLXNB3, PMVK, PODXL, POLR2F, PPCDC, PPIB, PPME1, PPP1R12A, PPP1R2, PPP1R9B, PPP3R1, PQBP1, PRCP, PRDX1, PRDX3, PRDX5, PRDX6, PREB, PRELP, PRKAB1, PRKAR1A, PRKRA, PROC, PRSS27, PRSS8, PRTG, PRTN3, PSIP1, PSMD9, PSME1, PSME2, PSMG3, PSPN, PTGDS, PTPN1, PTPN6, PTPRF, PTPRM, PTPRN2, PTPRS, PTS, PTX3, PVR, PXN, QDPR, QPCT, RAB37, RAB6A, RABGAP1L, RAD23B, RASSF2, RBKS, RBP5, RELT, RET, RETN, RGMA, RGMB, RHOC, RIGI, RILP, RNASE3, RNASET2, RNF41, RP2, RRM2, RRM2B, RTN4R, RUVBL1, RWDD1, S100A11, S100A12, S100A4, S100P, SAMD9L, SCAMP3, SCARA5, SCARB2, SCARF1, SCARF2, SCLY, SCP2, SCRN1, SDC1, SDC4, SELP, SELPLG, SEMA4C, SEMA4D, SEMA7A, SERPINB6, SERPINB8, SERPINB9, SERPINE1, SETMAR, SEZ6L, SF3B4, SFRP1, SH2B3, SH2D1A, SHMT1, SIAE, SIGLEC1, SIGLEC10, SIGLEC5, SIGLEC6, SIGLEC7, SIGLEC9, SIRPA, SIRPB1, SIRT2, SIT1, SKAP1, SKAP2, SLAMF6, SLAMF7, SLAMF8, SLC27A4, SLC39A14, SMAD5, SMPD1, SMPDL3A, SNAP23, SNAP29, SNX9, SOD1, SOD2, SORD, SORT1, SPARC, SPINT1, SPINT2, SPOCK1, SPON1, SPON2, SPP1, SPRY2, SRC, SRP14, SRPK2, SSC4D, SSC5D, ST3GAL1, ST6GAL1, STAMBP, STAT5B, STIP1, STK11, STX16, STX4, STX6, STX8, SUGT1, SULT1A1, SUMF2, SUSD1, SUSD2, TACC3, TACSTD2, TANK, TARBP2, TBC1D17, TBC1D23, TBC1D5, TBCB, TBCC, TBL1X, TCL1A, TCN2, TDRKH, TEK, TFF3, TFPI, TFRC, TGFA, TGFB1, TGFBI, TGFBR2, TGFBR3, TGM2, THBD, THOP1, THY1, TIA1, TIE1, TIMD4, TIMP1, TINAGL1, TJAP1, TLR3, TMSB10, TNC, TNF, TNFRSF10A, TNFRSF10B, TNFRSF10C, TNFRSF11A, TNFRSF12A, TNFRSF13B, TNFRSF14, TNFRSF1A, TNFRSF1B, TNFRSF21, TNFRSF4, TNFRSF6B, TNFRSF8, TNFRSF9, TNFSF10, TNFSF12, TNFSF13, TNFSF13B, TNFSF14, TNR, TNXB, TPMT, TPP1, TPSAB1, TRAF2, TREML2, TRIAP1, TRIM21, TRIM5, TST, TXLNA, TXNDC15, TXNDC5, TXNRD1, TYMP, TYRO3, UBAC1, USO1, USP8, UXS1, VAMP5, VASN, VAT1, VCAN, VEGFA, VNN2, VPS37A, VPS53, VSIG4, VSIR, VTA1, VWA1, VWF, WARS1, WFIKKN1, WWP2, XCL1, XPNPEP2, YES1, YTHDF3, ZBTB16, ZBTB17
Column: mmc6.xlsx-5R-D0_Severity_LFC-Symbol

Genes (863): AARSD1, ABHD14B, ABL1, ACAA1, ACP5, ACP6, ACVRL1, ACY1, ADA, ADA2, ADAM15, ADAM22, ADAM8, ADGRE2, ADGRE5, ADGRG1, ADM, AGER, AGRN, AHCY, AHSP, AIF1, AIFM1, AK1, AKR1B1, AKT1S1, ALCAM, ALDH1A1, AMFR, AMIGO2, AMY2B, ANG, ANGPT1, ANGPT2, ANGPTL1, ANKRD54, ANPEP, ANXA11, ANXA3, ANXA4, AOC3, APBB1IP, APEX1, APOM, APP, APRT, AREG, ARG1, ARHGAP1, ARHGAP25, ARHGEF12, ARSA, ARSB, ASGR1, ATG4A, ATOX1, ATP5IF1, ATP5PO, ATP6V1D, ATP6V1F, ATXN10, AXIN1, AXL, AZU1, B4GALT1, B4GAT1, BACH1, BAG3, BAG6, BAIAP2, BANK1, BAX, BCL2L11, BCR, BIN2, BLMH, BLVRB, BMP6, BRK1, BSG, BST1, BST2, BTN2A1, BTN3A2, C19orf12, C1QA, C2, C2CD2L, CA1, CA11, CA12, CA13, CA14, CA2, CA4, CALCOCO1, CANT1, CAPG, CARHSP1, CASP1, CASP10, CASP3, CASP8, CC2D1A, CCDC80, CCL2, CCL28, CCL3, CCL4, CCL5, CCL7, CCS, CD14, CD160, CD163, CD164, CD177, CD1C, CD200R1, CD22, CD244, CD27, CD274, CD28, CD2AP, CD300C, CD300E, CD300LF, CD302, CD33, CD34, CD38, CD4, CD40, CD40LG, CD46, CD48, CD5, CD55, CD58, CD59, CD6, CD63, CD69, CD70, CD74, CD79B, CD83, CD84, CD8A, CD93, CD99, CD99L2, CDC27, CDC37, CDCP1, CDKN1A, CDKN2D, CEACAM1, CEACAM21, CEACAM8, CEBPB, CEP85, CES1, CES2, CHAC2, CHI3L1, CHIT1, CHMP1A, CIAPIN1, CKAP4, CLC, CLEC10A, CLEC11A, CLEC1A, CLEC1B, CLEC4A, CLEC4D, CLEC4G, CLEC5A, CLEC7A, CLIP2, CLMP, CLPP, CLSTN2, CLTA, CNPY4, CNST, CNTN2, CNTNAP2, COL18A1, COL1A1, COL6A3, COMT, CORO1A, COX5B, CPM, CPPED1, CPVL, CRACR2A, CRADD, CREG1, CRELD2, CRIM1, CRIP2, CRKL, CRTAM, CSF1, CSF2RA, CST3, CST7, CSTB, CTRC, CTSB, CTSC, CTSD, CTSF, CTSH, CTSL, CTSO, CTSS, CTSZ, CXCL1, CXCL10, CXCL16, CXCL3, CXCL6, CXCL8, DAB2, DAG1, DAPP1, DBI, DBNL, DCBLD2, DCTN1, DCTN2, DCTPP1, DCXR, DDR1, DECR1, DEFA1, DEFA1B, DFFA, DIABLO, DKK3, DNAJA2, DNAJB1, DNMBP, DNPH1, DOK2, DPEP2, DPP4, DPP6, DPP7, DPY30, DRAXIN, DRG2, DSC2, DTX3, DUSP3, EBAG9, ECE1, EFNA1, EFNA4, EGF, EGFL7, EGLN1, EIF4B, EIF4EBP1, EIF4G1, EIF5A, ELOA, ENAH, ENG, ENO1, ENO2, ENPP5, ENTPD5, ENTPD6, EPHA1, EPHB4, EPHB6, EPS8L2, ERBB2, ERBIN, EREG, ERP44, ESAM, EZR, F11R, F2R, F3, FABP5, FADD, FAM3B, FAM3C, FAS, FBP1, FCAR, FCER2, FCGR2A, FCGR2B, FCGR3B, FCRL1, FCRL2, FCRL3, FCRL5, FCRL6, FCRLB, FEN1, FGR, FIS1, FKBP4, FKBP5, FLI1, FLRT2, FLT1, FLT3LG, FLT4, FMNL1, FOLR2, FOLR3, FOXO1, FOXO3, FSTL3, FUCA1, FURIN, FUS, FUT8, FXN, FYB1, GALNT10, GALNT2, GALNT3, GALNT7, GAS6, GBP2, GCNT1, GDF15, GFAP, GFER, GGH, GGT1, GGT5, GHRL, GLB1, GLO1, GLOD4, GLRX, GMPR, GNE, GNLY, GOPC, GP1BA, GP6, GPA33, GPC1, GPKOW, GRAP2, GRN, GRPEL1, GUSB, GYS1, GZMA, GZMB, GZMH, HAGH, HAVCR2, HBEGF, HBQ1, HCLS1, HDGF, HEXIM1, HGF, HGS, HLA-DRA, HLA-E, HMBS, HMOX1, HMOX2, HNMT, HNRNPK, HPCAL1, HS3ST3B1, HS6ST1, HSPA1A, HSPB1, HSPG2, HTRA2, HYAL1, HYOU1, ICA1, ICAM1, ICAM2, ICAM3, ICAM4, ICOSLG, IDS, IDUA, IFNG, IFNGR1, IFNGR2, IFNLR1, IGF1R, IGF2R, IGFBP2, IGFBP3, IGFBP4, IGFBP7, IGSF8, IKBKG, IL10RA, IL10RB, IL12RB1, IL13RA1, IL15, IL15RA, IL16, IL17RA, IL18, IL18BP, IL18R1, IL18RAP, IL1B, IL1R1, IL1R2, IL1RAP, IL1RN, IL27, IL2RA, IL32, IL33R, IL4R, IL5RA, IL6R, IL6ST, IL7R, ILKAP, IMPA1, ING1, INPP1, INPPL1, IPCEF1, IQGAP2, IRAK1, IRAK4, ITGA5, ITGA6, ITGAM, ITGAV, ITGB1, ITGB1BP1, ITGB2, ITGB5, ITGB7, ITM2A, IVD, JUN, KIR2DL3, KIT, KLRB1, KLRD1, KRT18, KYAT1, KYNU, LACTB2, LAG3, LAIR1, LAIR2, LAMP2, LAMP3, LAP3, LAT, LAT2, LBR, LCN2, LDLR, LEPR, LGALS1, LGALS3, LGALS8, LGALS9, LGMN, LHPP, LILRA2, LILRA5, LILRB1, LILRB2, LILRB4, LILRB5, LPCAT2, LRIG1, LRP1, LRPAP1, LRRC25, LRRN1, LSP1, LTA, LTBP2, LTBP3, LTBR, LXN, LY75, LY9, LY96, LYN, LYPD3, MAD1L1, MAEA, MANF, MANSC1, MAP2K6, MAP3K5, MAP4K5, MAPK9, MARCO, MASP1, MATN2, MAVS, MAX, MCAM, MCFD2, MDGA1, MDK, MEGF9, MERTK, MESD, METAP2, MFAP3, MFGE8, MGLL, MGMT, MICA, MICB, MIF, MILR1, MITD1, MME, MMP8, MMP9, MNDA, MPHOSPH8, MPI, MPIG6B, MPO, MSR1, MSRA, MVK, MZB1, NAAA, NADK, NAMPT, NBN, NCAM1, NCF2, NCK2, NCR1, NDRG1, NDUFS6, NECTIN2, NEFL, NELL2, NFATC1, NFKBIE, NID1, NME3, NMNAT1, NOMO1, NOS1, NOTCH1, NPDC1, NPM1, NPTX1, NPTXR, NRP1, NRP2, NSFL1C, NT5C3A, NT5E, NTRK2, NTRK3, NUB1, NUCB2, NUDC, NUDT2, NUDT5, OGFR, OLR1, OMG, OSCAR, OSM, P4HB, PADI2, PADI4, PAG1, PAM, PARK7, PARP1, PBLD, PCOLCE, PDCD1, PDCD1LG2, PDCD5, PDCD6, PDGFA, PDGFB, PDGFC, PDGFRB, PDLIM7, PDP1, PEAR1, PEBP1, PECAM1, PFKFB2, PGF, PGLYRP1, PHOSPHO1, PI3, PIK3AP1, PIK3IP1, PILRA, PILRB, PLA2G15, PLA2G4A, PLA2G7, PLAT, PLAU, PLAUR, PLIN3, PLPBP, PLTP, PLXNA4, PLXNB2, PMVK, PODXL, POLR2F, PPCDC, PPIB, PPME1, PPP1R12A, PPP1R2, PPP1R9B, PPP3R1, PQBP1, PRCP, PRDX1, PRDX3, PRDX5, PRDX6, PREB, PRKAB1, PRKAR1A, PRKRA, PRSS27, PRTN3, PSIP1, PSMD9, PSME1, PSME2, PSMG3, PSPN, PTGDS, PTPN1, PTPN6, PTPRF, PTPRM, PTPRN2, PTPRS, PTS, PTX3, PVR, PXN, QDPR, QPCT, RAB37, RAB6A, RABGAP1L, RAD23B, RASSF2, RBKS, RELT, RETN, RGMA, RGMB, RHOC, RIGI, RILP, RNASE3, RNASET2, RNF41, RP2, RRM2, RRM2B, RUVBL1, RWDD1, S100A11, S100A12, S100A4, S100P, SAMD9L, SCAMP3, SCARB2, SCARF1, SCARF2, SCLY, SCP2, SCRN1, SDC1, SDC4, SELP, SELPLG, SEMA4C, SEMA4D, SEMA7A, SERPINB6, SERPINB8, SERPINB9, SETMAR, SF3B4, SH2B3, SH2D1A, SHMT1, SIAE, SIGLEC1, SIGLEC10, SIGLEC5, SIGLEC7, SIGLEC9, SIRPA, SIRPB1, SIRT2, SIT1, SKAP1, SKAP2, SLAMF6, SLAMF7, SLAMF8, SLC27A4, SLC39A14, SMAD5, SMPD1, SMPDL3A, SNAP23, SNAP29, SNX9, SOD1, SOD2, SORD, SORT1, SPARC, SPINT1, SPINT2, SPON1, SPON2, SPRY2, SRC, SRP14, SRPK2, ST3GAL1, ST6GAL1, STAMBP, STAT5B, STIP1, STK11, STX16, STX4, STX6, STX8, SUGT1, SULT1A1, SUMF2, SUSD1, SUSD2, TACC3, TACSTD2, TANK, TARBP2, TBC1D17, TBC1D23, TBC1D5, TBCB, TBCC, TBL1X, TCL1A, TCN2, TDRKH, TFF3, TFPI, TFRC, TGFA, TGFB1, TGFBI, TGFBR2, TGFBR3, TGM2, THBD, THBS4, THOP1, THY1, TIA1, TIMP1, TJAP1, TMSB10, TNF, TNFRSF10A, TNFRSF10B, TNFRSF10C, TNFRSF11A, TNFRSF12A, TNFRSF13B, TNFRSF14, TNFRSF1A, TNFRSF1B, TNFRSF21, TNFRSF4, TNFRSF6B, TNFRSF8, TNFRSF9, TNFSF10, TNFSF12, TNFSF13, TNFSF13B, TNFSF14, TNR, TNXB, TPMT, TPP1, TPSAB1, TRAF2, TREML2, TRIAP1, TRIM21, TRIM5, TST, TXLNA, TXNDC15, TXNDC5, TXNRD1, TYMP, TYRO3, UBAC1, USO1, USP8, UXS1, VAMP5, VASN, VAT1, VCAN, VEGFA, VNN2, VPS37A, VPS53, VSIG4, VSIR, VTA1, VWF, WARS1, WFIKKN1, WWP2, YES1, YTHDF3, ZBTB16, ZBTB17
Column: mmc6.xlsx-5S-D3_Severity_LFC-Symbol

Genes (682): AARSD1, ABHD14B, ABL1, ACAA1, ACP5, ACP6, ADA, ADA2, ADAM15, ADAM8, ADGRE2, ADGRE5, ADGRG1, ADM, AGER, AHCY, AHSP, AIF1, AIFM1, AK1, AKR1B1, AKT1S1, ALCAM, ALDH1A1, AMFR, AMY2B, ANKRD54, ANPEP, ANXA11, ANXA3, ANXA4, AOC3, APBB1IP, APEX1, APP, APRT, AREG, ARG1, ARHGAP1, ARHGAP25, ARHGEF12, ARSA, ARSB, ASGR1, ATG4A, ATOX1, ATP5IF1, ATP5PO, ATP6V1D, ATP6V1F, ATXN10, AXIN1, AZU1, B4GALT1, BACH1, BAG6, BAIAP2, BANK1, BAX, BCL2L11, BCR, BIN2, BLMH, BLVRB, BRK1, BSG, BST1, BST2, BTN2A1, BTN3A2, C19orf12, C1QA, C2, C2CD2L, CA1, CA2, CA4, CALCOCO1, CANT1, CAPG, CARHSP1, CASP1, CASP10, CASP3, CASP8, CC2D1A, CCL3, CCL4, CCL5, CCS, CD14, CD163, CD164, CD177, CD200R1, CD22, CD244, CD27, CD274, CD28, CD2AP, CD300C, CD300E, CD300LF, CD302, CD33, CD38, CD4, CD40, CD46, CD48, CD5, CD55, CD58, CD59, CD6, CD63, CD69, CD74, CD79B, CD83, CD84, CD8A, CD93, CD99, CD99L2, CDC27, CDC37, CDKN1A, CDKN2D, CEACAM1, CEACAM21, CEACAM8, CEBPB, CEP85, CES1, CES2, CHI3L1, CHIT1, CHMP1A, CIAPIN1, CKAP4, CLC, CLEC10A, CLEC11A, CLEC1B, CLEC4A, CLEC4D, CLEC5A, CLEC7A, CLPP, CLTA, CNST, CNTN2, COL18A1, COMT, CORO1A, COX5B, CPM, CPPED1, CPVL, CRACR2A, CRADD, CREG1, CRELD2, CRIP2, CRKL, CSF1, CSF2RA, CST3, CST7, CSTB, CTSB, CTSC, CTSD, CTSH, CTSL, CTSO, CTSS, CXCL1, CXCL16, CXCL8, DAB2, DAG1, DAPP1, DBI, DBNL, DCTN1, DCTN2, DCTPP1, DCXR, DECR1, DEFA1, DEFA1B, DFFA, DIABLO, DNAJA2, DNAJB1, DNMBP, DNPH1, DOK2, DPEP2, DPP4, DPP7, DPY30, DRG2, DSC2, DUSP3, ECE1, EGLN1, EIF4B, EIF4EBP1, EIF4G1, EIF5A, ELOA, ENG, ENO1, ENO2, ENTPD6, EPHB4, EPHB6, ERBIN, EREG, ERP44, ESAM, EZR, F11R, F2R, FABP5, FADD, FAS, FBP1, FCAR, FCER2, FCGR2A, FCGR2B, FCGR3B, FCRL1, FCRL3, FCRL5, FCRL6, FEN1, FGR, FIS1, FKBP4, FKBP5, FLI1, FLT3LG, FMNL1, FOLR3, FOXO1, FOXO3, FSTL3, FUCA1, FURIN, FUS, FUT8, FXN, FYB1, GALNT10, GALNT2, GALNT3, GALNT7, GAS6, GBP2, GCNT1, GGH, GGT1, GGT5, GLB1, GLO1, GLOD4, GLRX, GMPR, GNE, GNLY, GOPC, GP6, GPKOW, GRAP2, GRN, GRPEL1, GUSB, GYS1, GZMA, GZMB, GZMH, HAGH, HAVCR2, HBEGF, HCLS1, HDGF, HEXIM1, HGF, HGS, HLA-DRA, HLA-E, HMBS, HMOX1, HMOX2, HNRNPK, HPCAL1, HS3ST3B1, HS6ST1, HSPA1A, HSPB1, HTRA2, HYOU1, ICA1, ICAM1, ICAM2, ICAM3, ICOSLG, IDS, IFNGR1, IFNGR2, IGF1R, IGF2R, IGFBP7, IGSF8, IKBKG, IL10RA, IL10RB, IL12RB1, IL13RA1, IL15, IL15RA, IL16, IL17RA, IL18, IL18BP, IL18R1, IL18RAP, IL1B, IL1R1, IL1R2, IL1RAP, IL1RN, IL32, IL33R, IL4R, IL5RA, IL6R, IL6ST, IL7R, ILKAP, IMPA1, ING1, INPP1, INPPL1, IPCEF1, IQGAP2, IRAK1, IRAK4, ITGA5, ITGA6, ITGAM, ITGB1, ITGB1BP1, ITGB2, ITGB7, ITM2A, IVD, JUN, KLRB1, KLRD1, KYNU, LAIR1, LAMP2, LAP3, LAT, LAT2, LBR, LCN2, LDLR, LGALS1, LGALS3, LGALS8, LGALS9, LHPP, LILRA2, LILRA5, LILRB1, LILRB2, LILRB4, LPCAT2, LRIG1, LRP1, LRPAP1, LRRC25, LRRN1, LSP1, LTBP3, LTBR, LXN, LY75, LY9, LY96, LYN, MAD1L1, MAEA, MANF, MANSC1, MAP2K6, MAP3K5, MAP4K5, MAPK9, MARCO, MAVS, MAX, MCFD2, MEGF9, MESD, METAP2, MFAP3, MGLL, MGMT, MICA, MICB, MIF, MILR1, MITD1, MME, MMP8, MMP9, MNDA, MPHOSPH8, MPI, MPIG6B, MPO, MSRA, MVK, MZB1, NAAA, NADK, NAMPT, NBN, NCF2, NCK2, NDRG1, NDUFS6, NECTIN2, NELL2, NFATC1, NFKBIE, NME3, NOMO1, NOTCH1, NPDC1, NPM1, NSFL1C, NT5C3A, NUB1, NUCB2, NUDC, NUDT2, NUDT5, OGFR, OLR1, OMG, OSCAR, OSM, P4HB, PADI2, PADI4, PAG1, PAM, PARK7, PARP1, PDCD5, PDCD6, PDLIM7, PDP1, PEBP1, PECAM1, PFKFB2, PGLYRP1, PHOSPHO1, PI3, PIK3AP1, PIK3IP1, PILRA, PILRB, PLA2G15, PLAU, PLAUR, PLIN3, PLPBP, PLXNB2, PMVK, POLR2F, PPCDC, PPIB, PPME1, PPP1R12A, PPP1R2, PPP1R9B, PPP3R1, PQBP1, PRCP, PRDX1, PRDX3, PRDX5, PRDX6, PREB, PRKAB1, PRKAR1A, PRKRA, PRTN3, PSIP1, PSMD9, PSME1, PSME2, PSMG3, PTGDS, PTPN1, PTPN6, PTPRN2, PTS, PTX3, PVR, PXN, QDPR, QPCT, RAB37, RAB6A, RABGAP1L, RAD23B, RASSF2, RELT, RETN, RHOC, RIGI, RILP, RNASE3, RNASET2, RNF41, RP2, RRM2, RRM2B, RUVBL1, RWDD1, S100A11, S100A12, S100A4, S100P, SAMD9L, SCAMP3, SCARB2, SCARF1, SCLY, SCP2, SCRN1, SELP, SELPLG, SEMA4C, SEMA4D, SERPINB6, SERPINB8, SERPINB9, SF3B4, SH2B3, SH2D1A, SHMT1, SIAE, SIGLEC1, SIGLEC10, SIGLEC5, SIGLEC7, SIGLEC9, SIRPA, SIRPB1, SIRT2, SIT1, SKAP1, SKAP2, SLAMF6, SLAMF7, SMAD5, SMPD1, SMPDL3A, SNAP23, SNAP29, SNX9, SOD1, SOD2, SORD, SORT1, SPARC, SPINT1, SPINT2, SPON2, SPRY2, SRC, SRP14, SRPK2, ST3GAL1, ST6GAL1, STAMBP, STAT5B, STIP1, STK11, STX16, STX4, STX6, STX8, SUGT1, SULT1A1, SUMF2, SUSD1, TACC3, TACSTD2, TANK, TARBP2, TBC1D17, TBC1D23, TBC1D5, TBCB, TBCC, TBL1X, TCL1A, TCN2, TFF3, TFRC, TGFA, TGFB1, TGFBI, TGFBR2, TGFBR3, TGM2, THBD, THOP1, TIA1, TIMP1, TJAP1, TMSB10, TNF, TNFRSF10A, TNFRSF10B, TNFRSF10C, TNFRSF12A, TNFRSF13B, TNFRSF14, TNFRSF1A, TNFRSF1B, TNFRSF8, TNFSF10, TNFSF12, TNFSF13, TNFSF13B, TNFSF14, TPMT, TPP1, TRAF2, TREML2, TRIAP1, TRIM21, TRIM5, TST, TXLNA, TXNDC15, TXNDC5, TXNRD1, TYMP, UBAC1, USO1, USP8, UXS1, VAMP5, VAT1, VCAN, VEGFA, VNN2, VPS37A, VPS53, VSIR, VTA1, WARS1, WWP2, YTHDF3, ZBTB16, ZBTB17
Column: mmc6.xlsx-5T-D7_Severity_LFC-Symbol

Paper: PMC9510054 (part 3 of 4)
